Paper: PMC8020666 (part 1 of 8)
Gene lists read by software from the paper's tables and supplementary files (Rummagene). Names were converted to human gene symbols, whatever the organism studied; row order is not kept.

Column: pnas.2015855118.sd11.xlsx-LPS_strongerResponse-Human; pnas.2015855118.sd11.xlsx-LPS_attenuatedResponse-Human
Genes (577): NOP53, FBXL17, TOMM34, ANXA6, RHOQ, CTSH, CHPF, ARFIP1, UBXN11, ZNF783, ZNF281, FANCD2OS, SOX5, PABPN1L, WDR41, RHOC, ADAMTSL2, VAV2, MRAS, DBH, TTC23L, GGH, DUSP3, RHOBTB1, CD1E, CRISP3, PYHIN1, PC, SLPI, GRAMD1B, MUTYH, MBD5, TNFRSF13B, ACTL6A, ARHGAP15, AP1M2, STX1A, MMP1, FSD1L, EIF3L, ASGR2, PPM1E, SLC24A3, JPH2, RPLP2, NEK7, PDE3B, KLHL20, FARP2, TGM5, RBM47, CSF3R, CFD, VAMP5, ZSCAN16, NIBAN3, C9orf43, KCNE1, OTOF, FGFBP2, PLXDC1, UBE2J2, ARHGEF10L, CHST7, STON2, LRP12, ZMYND11, TNFRSF8, FMNL2, LEF1, MLC1, CTSL, RGL2, NRSN2, DNAJC11, TSPAN32, RDX, QPCT, AARSD1, DRAXIN, SH3PXD2B, AKR1A1, CSTF2, ADGRE3, TRMT13, RPL3, SIRAL2, H2BC4, MYOM1, TRPM6, DPF3, RNF13, TSC22D4, LSM5, HJURP, CD1B, HS3ST1, MAMDC4, C12orf57, C2CD5, MLXIPL, SGCD, SFSWAP, MAP4, RPS16, NCS1, TET3, PRLR, SYNJ1, IL18BP, XRRA1, EIF2D, ARSJ, CLNS1A, TOMM40L, MRPL21, RPL10, RPL9, TLE4, POGLUT1, EIF4G3, SAE1, WNT10B, TGM3, CPEB2, PTPRD, EPHB1, KCNQ5, IGFBP7, CD22, SCFD2, LGR6, LYST, DIAPH2, SNRNP70, SPINT2, PLCH2, RRAGC, SPRY2, TUBA1C, GPS2, P2RX7, CXCL13, GSDMC, NSUN7, LVRN, TAFA1, C11orf24, TTC7A, ACVRL1, ETHE1, RPGRIP1, SYNE1, TLK2, PKIB, FN1, APCDD1, LAS1L, TRMT1, RAPGEF3, DSN1, EEF1A1, KCNH7, TRAPPC9, RPS6, COL5A2, DUS1L, SLC26A4, SSTR2, CEP83, HES1, PID1, RAB30, RUFY4, TMEM18, ENDOU, TSPAN14, AK5, PNPLA7, VWF, TMBIM4, RPL22, TOMM7, NEK9, CYP1A1, PARVB, ACP2, RPS13, ZNF548, ZBTB24, TGM1, PAG1, FSD1, FAM222B, RPS5, TMCC2, AAGAB, RPSA, PRRG4, EIF3F, CCDC93, CNIH4, TAAR1, AIF1, TMEFF1, PLIN5, TSPAN33, MEI1, JAG1, OSTM1, PLXNB1, DNAH1, USP19, LRRC70, TMTC2, CFAP73, MPIG6B, SEC61A2, TLR8, ADHFE1, PLA2G6, PBK, FRRS1, RPL27, DENND6B, HCST, STRIP1, TRDMT1, ATG2A, RNF122, CSAD, TMUB2, SNX22, RPS15A, CEACAM3, CPSF7, RAB11FIP3, ADARB1, AGTRAP, SYS1, FBL, LRRC38, CKAP2L, GAS2L3, NCALD, CARMIL3, KCNMB1, DLL4, PRELID1, MYCBPAP, RPL10A, CEP162, RGL3, RPS3, RHEBL1, MEGF6, TKTL1, CTDSPL, SLCO3A1, ADCY3, HSD17B3, LRG1, N4BP2L1, COMMD10, MYBPH, EIF3K, CAMP, TXN, BMAL2, MYO15B, FAM193A, OPLAH, GRM2, NAV1, SLC12A1, CTSS, SEPTIN5, ITGB3, SLC7A7, WRN, RABGGTA, CST6, RPS18, CALU, ZNF83, PAPLN, SEMA3F, IGF2BP2, STAB1, DUOXA2, COL23A1, NDRG1, PTPN6, SORCS3, NUDT17, CDC14A, FABP4, BTF3, EHD2, KL, POU2F2, C12orf42, TEP1, LRRC31, RBP7, RAB3IL1, EMC7, SLC25A43, LRP8, GNG8, S100A3, SBF2, GTF2A1, MRPL44, AHRR, MAGED2, LMNB2, IGFBP2, HAUS1, TBC1D2B, FLRT2, CARD6, LYAR, UBE2G2, INSIG2, TBC1D16, KLRB1, FBXL13, CALHM6, VAC14, PLSCR2, SIGLEC5, ZNF185, EEPD1, TXLNB, RBM39, NIPAL4, S100A1, DDI2, RPL4, SLC8A3, AKAP6, SLC44A5, MSANTD3, RPS21, PMEPA1, FPR3, C19orf84, CHI3L1, PAN2, RPL18, RPS3A, CPVL, MTMR4, CAD, VPS26C, MED12L, KIF19, DNAJC1, ISLR, TTC1, PHPT1, NRCAM, RPL6, SIGLEC9, BRK1, USF2, ABHD17C, SNX10, INPP4B, JARID2, SGF29, LRRFIP2, C5, TMEM150B, NSMAF, CHRND, CD2BP2, SEMA6A, BCAS3, TRPM2, PI3, OBSCN, TOPORS, ZNF366, CPQ, TICRR, HNRNPD, MRPL3, CDC25A, UNC45B, MNDA, CHKB, AMPD3, RIMS3, WDFY1, ANKRD29, TBC1D22A, METAP1D, PARP3, RPL21, ZNF438, LOC400499, GLYCTK, DDX39B, KRT72, DLG5, VIM, IFT57, PARPBP, PDGFB, INTS9, NR1I3, CASQ1, TMCC1, FGD4, CC2D2A, KREMEN1, FAF1, RPL5, KCNS1, GGPS1, BEND5, FHDC1, STAM2, DRC11, TPM2, NCAM1, BMP6, EEF2, MFN2, DHX35, CTTNBP2NL, RPS14, P2RX5, FCER1G, SELL, TEK, SHD, SUSD6, SRSF6, CMC1, SSR1, HM13, EML3, DUSP10, RASD1, RAB11FIP5, GPR152, C2CD3, STRIP2, PTRHD1, CLIP2, KCNQ4, RFX2, CACHD1, CLEC4A, RNGTT, WDFY3, PLIN4, ALS2CL, HDIP1, RBMX, SLC4A9, KALRN, SNTA1, RPTOR, KCNH8, DENND1A, CCN3, MICU1, SRRM2, SLC25A13, CRACD, RAD18, CDO1, SLC9A3, FZD4, LGALS1, ANO6, UBE2Q1, SMIM10, ITGB5, ARHGAP6, C2, HNRNPH3, MMUT, ARFGEF3, ZDHHC19, ITM2B, CD9, SPOCD1, PLB1, OSCAR, CCL24, ATP6V1E2, CA12, HMCN1, CMTM2, CACNA1F, VPS9D1, PTK2, SDHAF3, GRIN1, FCN1, CLTA, MAOA, CYP27A1, KLHL3, CHTF18, WDR45, WBP2NL, MSR1, LPCAT2, APLP2, CCL13, MED25, ZBTB17, CPAMD8, WIPF1, ABHD16A, NPR3, PABPC4, MSANTD2, STEAP3, GAREM1, NRG1, ARSG, COL27A1, RPS27A, TOP1MT, RPL13A, DAAM2, SEPTIN4, SEMA4A, TIMM44, HK1, FOS, CLEC4C, CD68, BCAT1, IPO11, KIFC3, CEMIP, DLEU7, KRT73, HOPX, S100A2, POU6F1, ACAA1, ABCA1, M6PR, MUS81, PTPRF, ALOX5, ERO1A, MREG, TBC1D17, SMG8, TTN, KCNN3, DDR1, NOL9, ACE, RPS4X, MYOM2, AIFM2, CYP27B1, NLE1, ANXA3, L1CAM, HHLA2, RPS8, ELAPOR1, TENM1, CLEC10A, STAT6

Column: pnas.2015855118.sd11.xlsx-LPS_strongerResponse-Unnamed_1; pnas.2015855118.sd11.xlsx-LPS_attenuatedResponse-Unnamed_1
Genes (573): HES1, GAREM1, STRIP2, ACP2, TEK, AAGAB, CXCL13, C12orf42, RGL2, LRRC70, MYCBPAP, CC2D2A, TRDMT1, PARVB, TRPM2, HDIP1, DUSP10, ITGB3, RHOQ, RAD18, RPS21, NOL9, ZMYND11, RPL9, MMP1, CLIP2, OTOF, KCNS1, WBP2NL, TSPAN33, ANKRD29, MBD5, ADGRE3, TKTL1, MLC1, KALRN, MTMR4, DENND1A, HHLA2, COL23A1, RASD1, FAM222B, ABHD17C, HJURP, RPTOR, RDX, RBM39, FAF1, FSD1L, NLE1, CKAP2L, TGM5, MMUT, SIGLEC9, SLC26A4, AK5, MRPL44, MAOA, FAM193A, PAPLN, SMG8, KCNMB1, RBP7, NAV1, HNRNPD, TMBIM4, GGPS1, PABPN1L, SLCO3A1, FCN1, CD1B, MEI1, TOPORS, RUFY4, KCNH7, DUOXA2, CCL13, KIFC3, PAN2, OSTM1, DNAH1, CTSS, C2CD5, RNF122, DIAPH2, N4BP2L1, CD68, SLC25A13, WDR45, CLEC10A, CSF3R, ZNF783, TIMM44, KRT73, SEMA4A, CDC14A, CFD, SYS1, CLNS1A, FZD4, LMNB2, KLHL20, ABCA1, APLP2, TRMT13, PLCH2, RPS16, TGM1, MAGED2, TTC1, EEF2, LRRC31, TUBA1C, CARMIL3, CNIH4, RAB30, TLE4, LGR6, SLPI, IFT57, BEND5, EEPD1, RPS6, NUDT17, FN1, RPS4X, SLC12A1, TSPAN14, TRAPPC9, DAAM2, VIM, CPAMD8, NIPAL4, RRAGC, RPSA, GGH, ZNF438, NPR3, RPS8, TOMM34, TTC23L, DLL4, TEP1, TBC1D22A, RBM47, USF2, FBXL13, GNG8, NDRG1, P2RX7, SORCS3, ATP6V1E2, ACTL6A, AGTRAP, TMCC1, SLC24A3, PKIB, ACAA1, SBF2, HS3ST1, ITM2B, S100A1, CDC25A, OPLAH, CEACAM3, RNGTT, KRT72, LGALS1, GRM2, WDFY3, DUS1L, IGFBP2, LYST, ZBTB17, FRRS1, HNRNPH3, UBE2Q1, NRSN2, TMTC2, KCNE1, MSR1, NSUN7, HCST, CHRND, PARP3, PDE3B, ARSG, VPS26C, C11orf24, MICU1, PTPN6, AIFM2, TRPM6, EPHB1, SLC8A3, MRPL21, SAE1, TGM3, CACNA1F, SUSD6, M6PR, C19orf84, MLXIPL, SRSF6, ZDHHC19, MRPL3, TMEFF1, SH3PXD2B, KREMEN1, AP1M2, S100A2, BMP6, INSIG2, METAP1D, ATG2A, GSDMC, CHPF, USP19, RPL13A, SNRNP70, STEAP3, SOX5, DRC11, FMNL2, DNAJC11, RPL21, ASGR2, PLSCR2, HAUS1, FSD1, DNAJC1, ZNF281, CD1E, CHKB, STAB1, CARD6, SPOCD1, EIF3L, NRCAM, WNT10B, RPL27, PLB1, RPS13, DLEU7, PNPLA7, FGD4, P2RX5, SCFD2, EML3, IGFBP7, RPL18, TRMT1, FHDC1, RIMS3, SLC44A5, CRACD, ITGB5, SDHAF3, NSMAF, RPS5, TAFA1, MSANTD3, RPS15A, TNFRSF8, TSPAN32, PDGFB, NEK9, OBSCN, ADCY3, PARPBP, BMAL2, STX1A, RPL5, SIGLEC5, LYAR, TTC7A, RHOC, SEC61A2, CYP27B1, SLC4A9, NCS1, ANO6, DPF3, QPCT, ADHFE1, PLXNB1, PYHIN1, RAB11FIP5, BCAS3, WDFY1, CPVL, RPGRIP1, RPS14, KCNQ5, VAMP5, ZSCAN16, CHTF18, POU2F2, PRLR, NRG1, CASQ1, TET3, PC, CTTNBP2NL, TMCC2, SFSWAP, C9orf43, CMTM2, ANXA6, PTK2, EHD2, ERO1A, ANXA3, KLRB1, CLTA, STAM2, TICRR, ZNF83, SSR1, UBE2G2, RPLP2, FARP2, SNTA1, IL18BP, DDR1, ARHGAP6, GTF2A1, VAC14, POGLUT1, RAPGEF3, COMMD10, ZNF548, ALS2CL, ISLR, ACVRL1, CALHM6, PLIN5, CTDSPL, FGFBP2, CACHD1, SPRY2, NCALD, SIRAL2, CHI3L1, CPQ, CALU, ELAPOR1, CPEB2, PHPT1, MAMDC4, WDR41, HMCN1, LAS1L, INTS9, SHD, LRRFIP2, RPL10, ADAMTSL2, RPS18, MYOM1, PPM1E, CEP83, DLG5, MYO15B, S100A3, MEGF6, PRRG4, LSM5, RPS27A, RHEBL1, PTRHD1, DSN1, GPR152, EIF4G3, EIF2D, VWF, PLA2G6, HSD17B3, KL, CMC1, SNX10, TNFRSF13B, L1CAM, CD9, KIF19, VAV2, WRN, PLIN4, DUSP3, SGF29, CHST7, ENDOU, TAAR1, TXN, PAG1, TXLNB, SRRM2, AIF1, PMEPA1, COL27A1, PTPRF, ARFGEF3, CYP1A1, EMC7, TPM2, NCAM1, RAB3IL1, SELL, RPL3, PBK, SPINT2, LEF1, BRK1, EEF1A1, TBC1D16, CYP27A1, IPO11, MED12L, JAG1, STON2, TOP1MT, MRAS, TLR8, NEK7, TMEM18, UBXN11, SYNE1, COL5A2, RABGGTA, CD22, C5, SMIM10, PLXDC1, LVRN, NBL1, CRISP3, UBE2J2, ETHE1, GRAMD1B, BTF3, CTSH, MSANTD2, CTSL, PRELID1, MUTYH, CAMP, AKR1A1, JPH2, TSC22D4, HK1, DENND6B, EIF3F, CPSF7, LRRC38, ZBTB24, AHRR, SLC7A7, TBC1D2B, RPS3A, SEMA6A, LPCAT2, GLYCTK, FCER1G, ARHGAP15, FBXL17, POU6F1, ARHGEF10L, SNX22, PABPC4, CLEC4A, XRRA1, TBC1D17, SYNJ1, BCAT1, EIF3K, NOP53, DHX35, MAP4, MNDA, KCNH8, KLHL3, FANCD2OS, TMUB2, RFX2, LRG1, MREG, CEP162, ACE, ARSJ, RHOBTB1, C2, INPP4B, RPL22, KCNN3, FPR3, FOS, MFN2, SEMA3F, RPL4, CA12, SLC25A43, TOMM40L, ABHD16A, CSTF2, LRP12, MYBPH, APCDD1, TENM1, ARFIP1, C2CD3, RPS3, CCL24, RGL3, WIPF1, NIBAN3, RNF13, RPL10A, RPL6, CD2BP2, MED25, MUS81, CST6, DDI2, NR1I3, GRIN1, FBL, AKAP6, CFAP73, CSAD, C12orf57, ZNF366, TLK2, DDX39B, CLEC4C, ADARB1, RBMX, GPS2, SLC9A3, TTN, JARID2, OSCAR, UNC45B, MYOM2, FABP4, AARSD1, STRIP1, ALOX5, PI3, SGCD, TOMM7, TMEM150B, STAT6, VPS9D1, GAS2L3, CEMIP, PTPRD, FLRT2, MPIG6B, IGF2BP2, DBH, CDO1, RAB11FIP3, LRP8, DRAXIN, CCDC93, HM13, ZNF185, KCNQ4, HOPX, SSTR2, AMPD3, CAD, PID1

Column: pnas.2015855118.sd11.xlsx-LPS_strongerResponse-Chimp; pnas.2015855118.sd11.xlsx-LPS_attenuatedResponse-Chimp
Genes (650): CTSL, SETBP1, OXNAD1, IKBIP, CUL4B, SYNE1, C3, HAMP, GLT1D1, OSBPL10, CHGA, KRT72, CSTB, LMO2, COX5A, FBRSL1, RFX8, AGPAT3, PRKCB, SPIRE1, TXN, PIGN, TLE4, LGALS1, FAM76B, CD1B, RCHY1, C18orf21, PLBD1, DNER, EPDR1, CHMP2B, TRAPPC14, NRXN1, ATP13A1, RPS14, ABHD17B, ACE, SCARB1, COL13A1, PSMD5, ORAI2, HM13, ARFGEF3, MED24, LIMS1, LGALS2, LRMDA, ABRAXAS2, TMF1, MRPS18B, IGFBP3, MATN2, PIPOX, CD63, RIMKLA, KCNQ5, EHD2, SMG6, EMC7, UPK3A, ADAM28, CYP4F3, TMA7, TOMM7, FMNL2, CLDN12, ZDHHC17, CXCL13, NCOA3, KLRB1, RAP1GAP, PIGA, UTS2, DCLK3, PARVB, FAM174B, CNIH1, EIF3F, ELF4, AHR, PFKL, LDLRAD3, TTLL5, SLCO3A1, ARHGEF17, ADAM19, TBC1D8, MED16, PIGK, STT3A, STK40, CYP2R1, SYT8, CTSS, BCL9, HJURP, DLEU7, LYNX1, TMED10, GUCY2C, CST3, PIP4K2A, WIF1, GRK4, CD22, MTMR14, USP19, FLVCR2, LIMD2, TTC28, ARNT2, CREB3L2, INPP4B, DDOST, PPIB, GNAI3, PKN2, MTSS1, PPP1R12C, SLC25A43, TYK2, GRAMD4, KCNE1, USE1, THAP10, ITPK1, SHROOM3, TRAM1, ALPK2, EPB41, EPRS1, REN, CD33, MYO9B, TMED9, IGFBP2, SMOX, SLC31A2, EIF2B2, B3GALNT1, SNX24, FABP4, ALDH2, UFSP2, MEGF6, TBC1D15, COL6A3, BRK1, IFNAR1, SH3PXD2B, CYGB, MED25, FAM20B, MESD, CCDC107, MAP2K6, ATP6V1E2, ANXA3, CLN5, USF2, AGTRAP, MUS81, TLN1, DENND1A, SLC2A5, PLCH2, ENO1, H1-2, SGTB, C11orf24, SEC24C, ABHD17C, CACNB4, RASL11A, GLYCTK, SELP, POFUT1, FPGS, G6PC3, PRELID1, BBOF1, ZMYND8, LPGAT1, PPA2, JAK1, COX7B, PHPT1, MTHFD1L, SLC1A4, YWHAG, EXTL2, RAD18, RHEBL1, PLA1A, KLHL3, IGFBP6, MAP4, WWC2, MARCO, RNF149, ITPRIPL1, LDB2, PMP22, AHRR, AAGAB, NHS, MYO3B, TOPORS, ACSL4, CCDC157, POP7, BAIAP2L2, NR1D1, RAP1A, ZNF653, GBE1, RBM25, SLC39A14, HTRA1, CILP, RGL2, GSTM2, CDC14A, RHBDD2, PNPLA7, AFF3, PLXDC1, ASTN2, CARNS1, SPRING1, SPINK2, NSUN7, LOXHD1, ENO2, SLCO5A1, INO80B, ATAD1, FBXL17, SIGLEC9, TBL1X, MPI, SEMA4C, TNFRSF14, CGGBP1, BCAS3, MIPOL1, CA12, SNAPC3, BFSP2, KHNYN, CHP1, LRRC20, LAGE3, TUBB, PNKD, CCDC181, TMBIM4, WDFY3, COL4A3, TCAIM, GCLC, MAP1LC3B2, MAPK15, FAM234B, PGAP3, TAFA1, JAG1, DNAJC1, MAPK7, REXO5, CLCN7, ADHFE1, PROCR, MPZL1, KANK2, AEBP1, ACSS1, SLC25A13, CD1E, RPL13A, TRAPPC9, PAICS, PHF19, MAP3K20, ATG12, MACROD2, CBFA2T2, ULK4, PRLR, CCDC28B, CLGN, PDPN, RPGRIP1, MICU1, PDZD4, ATG14, EFCAB7, CTNNAL1, CEMIP, CALD1, OLFM4, RPS4X, TOMM40L, ROR1, C12orf42, MTX1, CNDP2, GALT, RAD9A, KANSL3, WIZ, ZNF831, DOK6, ZNF710, IFNE, PGM3, YWHAQ, LTK, VAC14, PLD2, NCKIPSD, PSMD8, BNIP3L, TNFRSF1B, CRACD, RTL8C, SERPINB10, BPNT2, KREMEN1, PACS1, NTN5, TMEM258, MCUR1, TRAF3IP2, FAM120A, ATXN7L3, TGDS, NECAB2, CLSPN, PAM, AP1M2, NUP153, THUMPD3, CFAP96, RAB5IF, IPO11, RPH3AL, SLC51A, UBE2F, PLA2G6, OXSM, TMEM131L, CPQ, TIRAP, ZDHHC15, TSPAN13, GDI1, STAT6, RHOBTB1, MIMS1, GARS1, PARPBP, ALS2CL, PDIA5, PLOD2, FAM120C, STEAP3, SUN2, ITGB1, PGK1, CAMP, CCNA1, FPR3, ZFP57, CAB39L, ANGPTL4, DSN1, TM2D3, RRP1, SMPDL3A, AOPEP, SPTLC1, LMO4, UGGT2, WNK1, EHHADH, SRPK2, SUSD6, EIF4E2, CETN2, QTMAN, ZNF221, TRNAU1AP, SHOX2, TAFAZZIN, MAP4K4, CAPG, CCDC174, CLEC4A, MORN2, MS4A14, STK3, UBASH3A, WDR26, DUSP3, RNASE6, ELMO1, MSI2, SLC1A5, DAB2, SERPINA1, PSD4, S100A1, BCL6, MLH3, IL10RB, HMCN1, SKAP2, LTF, CCDC88B, CDC25A, ANXA2, SMCHD1, CTSH, KDELR2, VEGFB, RPL5, FAM117A, PUS7, KIF23, ZNF395, CFDP1, SLC68A1, AMFR, DHX32, RCN1, CFAP36, METTL6, C11orf42, SLC75A1, VWA3A, CACHD1, TBX10, RPN2, FCN1, METTL26, WDFY1, CPVL, CCDC120, LYST, P4HA2, PLEKHM2, HIRA, GOLGA5, P4HB, KCNS1, USP15, INSL3, IL7R, COL14A1, P2RY6, FN1, PEMT, VAV3, GPI, ZBTB17, FBXO11, DIPK1B, MTMR4, ACKR3, ITGA7, PPA1, CLCN4, SMPD1, CSF3R, ALPL, RTL8A, COL5A1, ZWINT, BCAP29, NR3C2, ADPGK, DLL4, LRRK2, GDPD5, CRISP3, GNB2, FCRL2, DIAPH2, ELAPOR1, NTNG2, CCL13, POU6F1, CPT1C, GALNT7, ZCCHC12, FCER1A, STX16, CHIT1, HHLA2, ZNF365, SYNJ1, TCF19, THBS3, SLC7A7, ARL15, DOCK7, ZSCAN16, SCN9A, SPINT2, MDH1, CDC26, PRKDC, PLXNC1, SELL, NLN, CEACAM19, MNMIP1, ZNRF1, CDYL2, APCDD1, CLEC10A, VPS13D, SLFN12, SLC11A1, LOC400499, ROR2, TET3, PLXDC2, VEGFA, MCUB, DOCK4, GGH, SLPI, IFNAR2-IL10RB, DDR1, MNDA, RBPJ, ETFDH, TRRAP, SORCS3, PEX11A, GRK5, NR3C1, ARL4C, MYBPC3, CDH24, PKM, STARD13, KLF8, LRP8, VPS18, PTGIR, RGL3, GALE, GON7, HECTD4, CATIP, AKR1C3, STRIP2, PPWD1, PI4KB, TF, ZNF200, CD79A, TMED7, BCORL1, CANX, PDE9A, LZTFL1, IL11RA, ADAMTS4, ZDHHC19, TPD52, ZSCAN9, NPR1, TTLL3, ELOVL5, CNGA4, GALM, ERG, BICRA, ZFYVE28, FADS2, CASP5, PFKP, TNNI3, TTLL4, FCER1G, NCR1, ATG3, MMP8, PRMT7, TRPC3, NAT10, LMNB2, HNRNPLL, APLP2, ASGR2, SDCBP, PDXK, TPM2, DLG5, DNAH1, CFD, NETO1, ABCA1, FOXRED1, CUEDC2, BAIAP3, ROBO1, BPI, LMF2, FRY, GDPGP1, KIF3B, DAD1, ALDOC, POLE4, VPS9D1, RALA, PTX4, SLAMF8, ANKRD42, CNOT11, OGFRL1, ZPLD1, STX1B, LGALS3, LMNB1, ZNF687, RAB13, PRKAG2, CALU, FAM193A, EIF4G3, GPR137B, PDYN, ARFIP1, VEPH1, BHLHE41, CPT1A, RDH10, GOLGA7B, TGFB1, BMP6, PTK2B, SIGLEC5, BABAM2

Column: pnas.2015855118.sd11.xlsx-LPS_strongerResponse-Unnamed_7; pnas.2015855118.sd11.xlsx-LPS_attenuatedResponse-Unnamed_7
Genes (648): COL4A3, STK40, COL5A1, MIMS1, BMP6, KREMEN1, EHD2, MAPK15, COX7B, UPK3A, RPL13A, IPO11, ZBTB17, ACE, WNK1, RPN2, SMOX, PPA1, TTLL4, ARFGEF3, CNGA4, BAIAP3, STX16, TNFRSF1B, AMFR, STT3A, GPR137B, ROR2, CCDC107, MUS81, CHMP2B, CCDC181, TBC1D15, PGAP3, RAB5IF, MYO9B, FOXRED1, ARFIP1, C3, WIZ, NECAB2, NTN5, ATG12, ZNF200, RPS4X, YWHAQ, FADS2, PGM3, CD63, GRK5, PGK1, EXTL2, MED16, ABHD17C, LTF, CYGB, CGGBP1, IKBIP, PRKAG2, CCL13, CFD, RAP1A, GRAMD4, PRKDC, CCNA1, VEPH1, PSMD5, CSF3R, CEACAM19, CTNNAL1, CD22, EFCAB7, ATXN7L3, PIGN, DCLK3, POP7, GDPGP1, G6PC3, CD1B, COL14A1, ACSL4, NETO1, STARD13, KLHL3, BABAM2, SLC1A5, SCN9A, PFKP, RTL8A, ADAMTS4, FRY, ASTN2, CD33, HAMP, WIF1, UBE2F, GUCY2C, EPB41, CHIT1, MTMR4, HMCN1, LGALS1, BCAS3, RNF149, TTLL5, SPTLC1, ORAI2, COX5A, CRACD, FPR3, CLGN, CCDC157, FABP4, PPWD1, CPVL, PPIB, DLG5, TRNAU1AP, TF, ALDOC, MNDA, OXSM, SHROOM3, RPH3AL, FBXO11, ATG14, C18orf21, RBPJ, RGL2, SLC7A7, VWA3A, SLC75A1, ZNF653, CBFA2T2, SLC1A4, VAV3, NTNG2, EIF2B2, GNB2, NPR1, WWC2, USP19, EIF4G3, LRRK2, SLC39A14, KLF8, MED25, STAT6, GGH, PDZD4, PRELID1, PLBD1, TRAPPC14, DAD1, GOLGA7B, ZDHHC15, NSUN7, EPRS1, CFAP96, EPDR1, BCAP29, PLEKHM2, PDIA5, DOK6, PDYN, AHRR, ACKR3, TBL1X, SUSD6, TYK2, RALA, ZSCAN16, CTSL, AHR, ATAD1, PSD4, BCL6, PHPT1, LRRC20, FBXL17, PIPOX, RDH10, ZNF221, ULK4, CPQ, PLXDC2, CPT1A, CAMP, CTSS, ZMYND8, FBRSL1, MATN2, ATP13A1, KCNE1, GLYCTK, KRT72, AAGAB, GNAI3, LDB2, BICRA, ENO1, DDR1, PNPLA7, SYNE1, BAIAP2L2, RRP1, RFX8, FCN1, FN1, ZCCHC12, ENO2, CAPG, LOXHD1, UGGT2, SLAMF8, JAK1, ACSS1, FAM193A, SLC31A2, IL11RA, TGDS, PEX11A, CDC26, PFKL, VPS18, TPM2, GRK4, ANGPTL4, ALPK2, RCHY1, CETN2, MPZL1, MTHFD1L, CILP, ASGR2, PLOD2, ZNRF1, PIGA, ITGA7, ZFP57, DAB2, TIRAP, POFUT1, TMBIM4, IGFBP3, GON7, CDYL2, TRPC3, PHF19, S100A1, ZSCAN9, ARHGEF17, STK3, SLC2A5, CLN5, ARL4C, PIP4K2A, ANXA3, PKN2, SELL, TBX10, LDLRAD3, TMF1, NAT10, ZFYVE28, DNAJC1, SLPI, AKR1C3, PAM, TMED9, DNER, FAM76B, OXNAD1, CUEDC2, MPI, PKM, DLEU7, VEGFA, MYBPC3, PTX4, ELMO1, FAM120A, USF2, CLSPN, BRK1, DLL4, FAM20B, DOCK7, C11orf24, CALD1, CFDP1, MAP4, ERG, TOMM7, RHBDD2, ALDH2, TTC28, TRRAP, DSN1, MAP3K20, APLP2, CDC25A, LTK, SLCO5A1, PRMT7, SLC25A13, COL13A1, NR3C1, MMP8, KCNS1, AOPEP, ADHFE1, FCRL2, PIGK, BBOF1, LYNX1, CAB39L, SMG6, FPGS, MORN2, NHS, SKAP2, BHLHE41, UTS2, KHNYN, AEBP1, ZWINT, MTX1, RHEBL1, RBM25, ZPLD1, SPINT2, OSBPL10, MAPK7, TNNI3, MAP4K4, CNOT11, FMNL2, B3GALNT1, RAP1GAP, RPS14, KIF23, LYST, MYO3B, HM13, TMED7, TOPORS, FAM174B, HNRNPLL, VPS13D, TNFRSF14, GDPD5, AP1M2, CD1E, ZDHHC19, PSMD8, MCUR1, GALNT7, P2RY6, EIF4E2, ZDHHC17, PTGIR, TUBB, CCDC28B, FCER1A, LMNB1, METTL6, SMPD1, NRXN1, NCOA3, RPL5, TET3, THAP10, EHHADH, CACHD1, JAG1, PMP22, TMEM258, RCN1, LRMDA, ZNF831, HIRA, CACNB4, CA12, C11orf42, ITPK1, ANXA2, TBC1D8, SGTB, H1-2, CANX, RAB13, ELOVL5, EMC7, CHGA, BPNT2, TLE4, P4HA2, PLXNC1, INPP4B, SLFN12, ABHD17B, LGALS3, CCDC88B, GALT, GCLC, SNX24, SNAPC3, STEAP3, TRAF3IP2, CATIP, KIF3B, METTL26, FAM120C, FCER1G, MIPOL1, MESD, PDE9A, THBS3, RGL3, VAC14, ZNF365, ATP6V1E2, RTL8C, SYNJ1, ADPGK, HJURP, WDFY3, MEGF6, CDC14A, AGPAT3, APCDD1, PEMT, NCR1, C12orf42, COL6A3, USE1, ROR1, SHOX2, SUN2, IL10RB, RIMKLA, TCAIM, SERPINA1, BPI, CXCL13, KLRB1, GBE1, MLH3, PACS1, GPI, VEGFB, SMCHD1, CEMIP, PARVB, PPA2, ZNF687, ALS2CL, MACROD2, MRPS18B, REN, BFSP2, NCKIPSD, DENND1A, LRP8, KANK2, ROBO1, ABRAXAS2, HECTD4, CLCN4, CLCN7, CPT1C, TTLL3, NUP153, PLCH2, CHP1, SEC24C, USP15, IL7R, LGALS2, NR3C2, GDI1, BCORL1, PNKD, OGFRL1, MAP2K6, RASL11A, ELF4, GSTM2, PI4KB, SERPINB10, RNASE6, QTMAN, DIPK1B, TCF19, PTK2B, UFSP2, POU6F1, SLC11A1, CNDP2, CLEC10A, SYT8, TSPAN13, ARNT2, PROCR, ALPL, GLT1D1, SORCS3, GOLGA5, TPD52, MTSS1, YWHAG, SIGLEC9, MDH1, DIAPH2, OLFM4, SEMA4C, TMED10, KCNQ5, PAICS, DHX32, PLD2, TRAPPC9, MCUB, SLC68A1, AFF3, MNMIP1, CCDC174, ZNF710, GALE, CYFIP1, CSTB, MS4A14, DDOST, SRPK2, ETFDH, LIMD2, TM2D3, FAM117A, DNAH1, HTRA1, LMNB2, CST3, CFAP36, FLVCR2, LMO4, ARL15, P4HB, INO80B, KANSL3, TAFA1, WDR26, IFNAR1, NR1D1, CUL4B, SPINK2, TRAM1, CTSH, STRIP2, DOCK4, THUMPD3, MARCO, EIF3F, MED24, PRKCB, FAM234B, SLCO3A1, ZNF395, SCARB1, ADAM19, STX1B, CDH24, INSL3, POLE4, LMO2, NLN, CREB3L2, WDFY1, UBASH3A, BCL9, SELP, PDXK, MSI2, AATF, PLA1A, PLXDC1, TXN, TMA7, LMF2, LIMS1, TMEM131L, TOMM40L, TLN1, ITPRIPL1, CALU, LAGE3, LPGAT1, SLC51A, KDELR2, IGFBP6, TGFB1, VPS9D1, RAD9A, SIGLEC5, ATG3, PLA2G6, PDPN, ITGB1, CYP4F3, SMPDL3A, CLDN12, CLEC4A, PPP1R12C, PARPBP, PRLR, ADAM28, ABCA1, RHOBTB1, AKR1C8, CARNS1, CCDC120, IFNE, LZTFL1, GALM, SLC25A43, HHLA2, AGTRAP, SNX2, PUS7, MTMR14, MICU1, CYP2R1, BNIP3L, CD79A, SH3PXD2B, SETBP1, CNIH1, DUSP3, RAD18, ELAPOR1, SPIRE1, SPRING1, CRISP3, ANKRD42, SDCBP, IGFBP2, CASP5, RPGRIP1

Column: pnas.2015855118.sd11.xlsx-LPS_strongerResponse-Baboon; pnas.2015855118.sd11.xlsx-LPS_attenuatedResponse-Baboon
Genes (1193): ATP6V0C, RELT, MS4A3, PLD3, DDR2, NCS1, NVL, NFAT5, RGS10, FXYD5, ANO10, SLC38A1, ZNF41, RRP12, ACSL3, ANTXR2, CRTC1, DYSF, EFCAB12, TPPP3, CAPG, NIPSNAP3A, ITM2B, VPS53, SDSL, LDLRAD3, KCNH3, COX4I1, ABL2, PDE2A, NUDT22, PLD4, FOLR2, SLC25A20, AMN1, DBP, DLK2, LOX, FAM20B, PECR, CCM2L, C11orf87, PPT2, GPX4, WWP1, KAT6B, GRPEL1, TBC1D25, SMARCD3, GPR61, CEPT1, MPRIP, TSPAN4, RNF167, ZNF844, PLAT, IFI44L, WEE1, PBX1, CBS, YARS1, LDAH, QRICH1, TSC22D2, PAXX, DAGLB, PHTF2, NAP1L2, CHKA, HSD3B7, GSG1, BMP1, NCAM1, ADCK2, PHYKPL, LGR6, MKS1, HNRNPH3, TTLL3, UACA, GUCY1A1, PLEKHH2, TFAP2E, ELMO1, KIZ, LRRC28, ETFDH, RNF213, CLK1, AGTRAP, MICAL1, FMN1, ITPK1, GNPAT, MS4A7, MAP3K7, ANKEF1, PCOLCE, CFD, ABHD14B, SBF2, CD37, CENPX, HSD17B11, SNX10, TARBP1, RABAC1, RBM44, LIF, TMEM190, TOP1MT, SYNJ2BP-COX16, NTRK1, DOCK4, NINJ2, MFF, PCBD1, ZNF410, SYN1, ACSM3, BSCL2, TSHZ3, LRRCC1, ADIPOR2, POLE, TCEA3, DAAM1, PRKG2, UBXN11, TFPI2, ZNF124, HEY1, ZSWIM4, COL17A1, COL4A3, P4HB, EGR2, DNASE1L3, ARFGEF3, CDC42EP5, FAH, MTMR6, TMEM259, SLC16A10, DDX60, CTSA, TOX2, TLN2, SAYSD1, NUP153, SH3BGRL, NID2, DOCK7, LYZ, ODF2, SART3, TP53I13, EIF3E, FCER1G, STIM1, RNASE10, CDAN1, AFF3, ZNF292, GUK1, PTGR3, FOXRED1, HIVEP3, PYROXD2, UBAC2, MGAM, ITGA9, LRRC38, HDAC8, ATP8A1, ARHGAP21, FKBP3, ALKBH6, SLAMF9, MACC1, EIF3L, COQ10A, GPR35, DNM3, SPATS2L, TMEM143, FYRD1, TMEM115, ROBO3, ACP1, EPHA3, ENO1, SEZ6, PREPL, SIRPG, ANAPC2, CDH24, HPCAL1, TTC16, GTSE1, HADH, GTF2B, ATG12, CYSLTR2, STEAP1, IRAG1, ALPL, XCR1, PACC1, EIF3A, SH2B1, MACIR, AP2S1, NCOR2, TAFA5, LZTS2, RAD9A, SLC19A2, RALGAPA2, CCNY, C1orf74, HACD2, PPOX, GREM1, STEAP2, ODAD1, NF1, PLSCR3, XPO6, ITFG2, CD68, SRSF1, ZNF75D, RPL6, IDUA, PELI3, RHEBL1, TAAR1, PAM, FN1, ABCC4, LPL, IL33, SUPT7L, GINS3, ERI2, FKBP5, F13A1, NOL3, ROGDI, METTL21A, MCEMP1, GEMIN4, RAB13, STK36, TRPM2, SYCE3, WBP1, POLG, CPA3, ARNT2, ATP10B, PCED1A, NACA, CRACR2B, ANXA4, SRI, RCAN1, SEMA4C, TTC8, RPGRIP1, HNRNPD, XPO5, BEST1, RANBP9, RHPN1, SNRNP70, CCNT2, NPAS2, P3H2, SRGAP2B, SUB1, RAPH1, DROSHA, NKD2, CDHR2, GRINA, HSD17B8, LTC4S, SIMC1, ANK1, CKB, CTSL, GADD45G, RAB30, HLA-DMA, FCN1, SAMD10, SIRPB1, BST1, WNT3, CTSF, ABLIM2, SLC35A3, SYNDIG1, KLHL22, TM7SF2, ALDH16A1, SCP2, FRMD7, CRNKL1, NR1H3, RNASE6, GNPTG, RXYLT1, HINT3, TAS1R3, FTCD, DNMT3B, PTDSS2, LUC7L2, RAVER2, KLHDC2, UBE2D2, FOXK1, ABCA9, IGF2BP3, MSH6, TIE1, MXD4, TSPAN9, TLCD3A, TRIM62, PRUNE2, C1orf167, SKIC2, TNS3, MGLL, PGK1, KIF22, CEMIP, RPL9, S100A6, RFTN2, UBASH3B, ALG6, EHBP1, LRP8, SMPD3, ANKDD1A, TATDN2, TTC12, STOM, TMED10, EHMT1, UBTF, ATP6V1H, KIAA0040, ACAP3, POU2F2, ARFGEF2, MAOA, SYNE3, GM2A, REV3L, MOB3B, COX18, FBP1, DYNC2H1, TUBB6, OVOL1, CARS2, OPLAH, IL1R1, REPS1, FAM168B, MTMR1, FANCE, TBC1D15, TRANK1, HDAC9, EBAG9, LDLRAD4, ESRRA, COG5, OGFOD1, SLCO4A1, CARHSP1, PIH1D1, NDRG4, CALHM2, PTPRU, COL6A3, PDE7A, PFDN5, ABI1, PLCG1, RECQL4, CST3, PLD1, ARL8B, PEAR1, RUFY4, ACHE, SYK, TTI1, ZMPSTE24, PADI2, PDXK, MFSD12, EIF3F, INPPL1, MAPKAPK5, PAX6, TOLLIP, GASK1B, PABPC1, CPT1A, CREB3L2, SMAD3, SLC25A23, FGFBP2, ADAM9, MBNL3, CSAD, PLOD2, TNNC1, RRAGC, RBPJ, ITIH1, DPEP2, TCIRG1, STMN1, DEPP1, MAP2K6, TGFB1, TBXAS1, MYLK4, QARS1, AGFG1, ESPL1, FBRSL1, CLEC6A, HPD, CLPTM1L, CFAP69, NAB2, ANKUB1, SH3BP5, CCDC154, PLPP5, ALDH3B2, ALCAM, MYO1B, ANO6, GRHPR, CEP78, TYMS, SELP, IL2RA, PSIP1, FCMR, PODXL2, NCLN, DLG4, GARIN1A, NUMA1, SNX12, FLCN, HLA-DOB, ABCA2, ATF6, MRC2, FGFR4, ATG2A, HGF, CEP250, SRPK2, ZNF81, SMC6, SORBS3, PSMD13, ABCC1, LRRC45, SUOX, CPVL, JAM3, ACOT11, VPS11, DCAF11, CCDC97, SOCS6, TOPBP1, GLOD4, MGARP, TUBB2B, PICK1, ABR, ALOX12, KNOP1, CYBB, PTPRJ, PBX3, EVC2, EFCC1, SIVA1, WASF1, P4HTM, RIC8B, CAPN10, RNF183, ABCB11, BICDL1, LIMD1, ACTN3, FBLIM1, SLCO3A1, HSD11B1, CD79A, GALNT10, MLLT3, RAB22A, QPCT, ARMC2, ZNF316, TCF7L1, ANGPTL4, EIF2D, DCAF15, CPAP, CBLIF, LYSMD1, RASGRF1, ECHDC1, BLMH, SNAI1, SLC37A4, AK9, CDK14, LMNA, TRIM3, HLA-DMB, MRPS15, BLOC1S2, PHKA2, RBBP6, ERC2, PTPRA, ABHD16A, LGR5, EEPD1, KIF26A, INTS9, MEN1, ADGRE3, GBE1, MUC19, MAP3K12, RAP1GAP2, PRR4, RPL22, ARHGAP26, MTMR4, TOP2B, SCAMP3, MT3, RNPEP, CRYL1, DTNBP1, RPS11, CRADD, INPP1, SLC47A1, LARGE2, RNF141, IFI6, GPR34, TBC1D31, C1orf54, RIN1, ACSS1, FLT3LG, ZFC3H1, BTG2, KCNIP2, PDLIM1, NRG1, MROH7, MARCHF2, A2M, TRIM7, GRAMD4, SLC12A4, PMM2, RASSF1, RNGTT, TRAK1, MLKL, XRCC1, LARGE1, PFKL, ATP6V1G1, NCAPG, RGL3, TRIM14, EXTL2, FGF11, PUS10, YIPF6, RAB3GAP1, ACAA2, RPP30, ANK2, TTC7B, BLVRB, COBLL1, OSTN, PACS1, IFT27, RANBP3L, PCSK5, PRKN, CDC25B, ANO7, PCGF1, CERS6, TNIP2, ALPK1, YTHDF1, CUL4B, CALCRL, FAM149A, ADPRH, TBC1D9, COX17, PKIB, NECAB3, PRICKLE2, IGF1, NOX1, PITPNC1, SLA, PCNA, RASD1, SFSWAP, LIMD2, USP46, MOSPD3, ANGEL1, DCXR, FAM228B, SCRN2, TMEM94, EDAR, MTHFD1, DNASE1L1, RMDN1, MVP, FGD2, LYN, WNT7B, RPS6, GDPD1, CTSC, VCF2, CD300LF, NSA2, SIGIRR, PAK1, PLEKHG5, DRC10, BCAT1, BPI, SIGLEC14, ETV5, ELL3, BRME1, CERKL, ALDOC, SLC25A5, CAPS, IFNAR2, LPCAT4, SIGMAR1, PHKA1, IGSF10, UROS, TSHZ2, SNX8, DIAPH2, NUP210, LITAF, EREG, RACGAP1, PTGIR, ERICH1, TMEM204, GRB10, ALDH2, LRRC31, CDC26, SPTA1, PLA2G7, RYR1, PCMTD2, IL1RAP, SPTAN1, PIPOX, RSPH6A, TAX1BP1, COPZ2, CABP4, NR4A1, GON4L, ZMYND11, FNBP1L, PASK, NSMAF, IL10, CRIP1, VAPA, DIMT1, TMEM231, TRIM22, JARID2, YWHAG, CHRD, CMTM6, NBEAL2, MSANTD2, ARHGEF1, C1QB, RPL21, SLC2A5, RHOT2, KRCC1, PCSK6, DGKE, DENND2A, PLEC, RHOBTB1, UNG, EML3, SLC52A1, GDF15, SESN1, LDB2, AMT, C9orf72, ERGIC3, SDCBP, BBS9, DLL4, SHMT1, DCTN6, SLC46A3, BBS1, TNFRSF13C, SPOCK2, COCH, CCL22, AGER, NTHL1, FBXO32, AP1G2, LTBP2, ZNF362, FOXP1, MAP3K15, ZNF528, SPSB3, POU6F1, LSG1, GPC1, CITED2, ZDHHC6, TLL2, GAS2L1, PARVB, MAPRE2, GTPBP3, EHD2, ARID5A, GGT7, PLA2G6, GALT, NREP, FTH1, NR1I3, ARHGAP15, ZBTB44, TRIM11, GLO1, BTBD10, XPA, RPS4X, NAGLU, WNK1, GPHA2, PPARD, APBB1, MYRF, FAM168A, MN1, ACOT7, HYAL1, TREH, PDSS1, TEP1, ATP9A, FBN2, ITGB7, RAI14, ZGRF1, HAVCR2, MED30, JAZF1, RABEP1, CXCL14, PDCD4, EPHX2, SCUBE1, SIN3B, FAM234B, CDCA7L, POLD1, RRM2, CAV2, DNAJB7, SLX4IP, RACK1, NDRG3, SERPINB10, ABCA4, CAMKMT, C5orf58, OSBPL10, FBXL17, CNTROB, BMP2, ATG4B, MAJIN, FBXW2, ANKRD17, INKA1, PPAN, BCR, MAP2K5, POMGNT2, KIAA0408, CA12, AGPAT5, TMED2, TUBB, SEPTIN3, PROX2, KAT14, MITF, FAU, MTERF2, DTNB, RPL38, CANX, GKAP1, ANAPC4, CD52, MYH11, FAF1, NABP2, GLRB, H1-4, AXIN1, VEGFA, HSDL2, LILRA4, GNAT2, TCN1, CKAP2, CEP131, SERPINA1, MYO15B, SLC38A9, C1GALT1C1L, COPRS, C1orf35, PCP4L1, DCLK3, PLCB1, PRCP, FCHO1, AMDHD2, BTBD2, MILR1, LOC400499, GPS1, WDR11, INTS11, POLR3F, TKTL1, AKT3, ADGRG5, RALY, HNRNPAB, GGA1, FAM53C, CLOCK, GSE1, AP1S1, DVL1, SPRED2, TLE1, TEDC2, BRAT1, MAN2B2, C2CD5, PCF11, CRYBG2, HEXA, MIEF1, CCDC180, MIB2, KCNQ5, NT5M, PHLDA1, GRHL1, IQGAP2, DNAJC3, KRT23, MARK3, TXNDC17, RNMT, ANXA3, SLC66A3, PER3, HACD4, BCAS3, RASL11A, LPAR1, HSF5, MKNK1, PLD6, RPL27, ZNF710, MAGI1, SUPT3H, MAML2, CDH20, PGLYRP2, UNC45B, CDA, MYO7B, CAVIN3, ACSF2, PDPN, RGMA, NXN, P2RX4, MAPK9, FCER2, VAMP8, SRSF6, PHACTR1, TEKT2, ABCA6, SCN1B, RFC2, RMND5B, LCP2, COL4A2, PLCB2, EPRS1, LINGO1, MPZL2, KCNMB1, THY1, ACP2, CPNE3, MTHFD1L, BTRC, SCMH1, TOPORS, SLC23A2, ETV1, CCDC112, SH3PXD2B, FABP4, C3AR1, JAK3, DISP1, EIF4E, CD36, SBSPON, CCDC134, SELENOP, SLC26A11, KDELR3, CD99L2, EPG5, SUN1, DTX1, TNFRSF12A, FKBP1A, S100A4, CP, SPRY4, NFE2L1, IFT56, GALNT7, IGDCC3, CHIT1, HAAO, ZNF343, NR1D2, PRRG4, GAPT, CEP85, CACHD1, LRRFIP1, USP19, ZBTB22, PDCD6IP, METTL23, EXOC3L1, PEX1, INPP5K, TJP1, FLNB, FBXW7, EYA2, CLCN7, TSPAN2, TREML2, SLC9A1, RPS13, TSC2, FCER1A, SENP1, UTP14A, TREML1, RPL23, RPS14, HR, PITPNM2, STC2, ANKRD27, PALD1, PBX2, SUSD1, C8orf76, ARHGAP24, CSNK1E, TCAP, COP1, STARD5, ATL2, RUNX2, PPP2R5B, TSPAN3, ZNF395, DUSP22, CYP2R1, CUL2, VPS52, C3, LZTFL1, STX1A, KDR, STEAP3, LMBR1, TMEM25, ATG7, MRPL44, ZSCAN9, RBM28, ZFR2, TMEM237, ZNF182, AFMID, TM2D2, PRR12, CEP57L1, SLC35F3, MAN1C1, ACKR3, AOAH, PLA1A, CCDC141, IMPDH1, UBL5, ZNF394, HSPA12A, COMMD6, FARS2, UNC5A, IFIT1B, IL11RA, MTARC1, CYTH2, LY86, PIGX, CHP1, CCDC14, NUCB2, MYL6, UGDH, RAB3IL1, MMP19, TMED1, PTGES, RPS6KC1, SRP72, CCNF, ATRNL1, TSPAN32, MMP9, SIRPB2, SCN8A, ITGB5, YTHDC1, CYTH4, TPM2, ERRFI1, SMC4, UNC93B1, CSF2, HMGXB3, SMIM29, MIGA2, ADAMTS17, NDE1, ZDHHC9, FMO5, COL4A4, SDS, QTMAN, MCUB, HS3ST1, LRMDA, GIT1, SEMA4D, EHMT2, THBD, NASP, DNAH1, CCDC92, PIK3IP1, FNIP2, CRTAP, FBXO22, LSM1, NT5DC1, CUX2, ZDHHC14, LCAT, TDRD6, MAP2K1, USP4, SH3KBP1, MSI2, POLR2C, RHOC, CCDC78, RHOBTB2, WDFY1, TMEM63C, OR6N1, NAA25, NEDD9, RAMP1, PXN, ZWINT, PSMC1, TUBGCP6, OVCH2, P2RY2, DYRK4, BCL11A, KY, IL24, RBM19, RABGAP1, GNAS, SLC25A27, SFRP2, GLIS3, LDB3, RNF216, TSPYL2, AAGAB, CCDC80, MARCO, TMPRSS11B, PPIF
